Paper: PMC9304887
Gene lists read by software from the paper's tables and supplementary files (Rummagene). Names were converted to human gene symbols, whatever the organism studied; row order is not kept.

Column: fcell-10-824299.nxml--Targeted_genes_proteins
Caption: of siRNA and chemotherapeutic drugs have been developed, and the details are summarized in **Table 2**  Co-delivery of siRNA and anti-cancer compoundsSLP2GPX4BCL-2VEGFYAPGOLPH3TGF-βPLK1CD73
Genes (7): GOLPH3, GPX4, NT5E, PLK1, SYTL2, VEGFA, YAP1
